Paper: PMC4841962 (part 1 of 3)
Source: Rummagene, which extracts columns of genes from supplementary tables. Genes are given as human symbols even where the study used another organism, and not in the table's order.

Column: 12887_2016_586_MOESM3_ESM.xlsx-Sheet1-Unnamed_9
Genes (8): AFF2, AFF4, ARID1B, ATXN7, CAMTA1, CTCF, CTNNB1, GABRB3

Column: 12887_2016_586_MOESM3_ESM.xlsx-Sheet1-Unnamed_10
Genes (8): AFF4, ARID1B, ATRX, ATXN7, CTCF, CTNNB1, GABRB3, MAPK1

Column: 12887_2016_586_MOESM3_ESM.xlsx-Sheet1-Unnamed_11
Genes (12): ARID1B, ATRX, ATXN7, BCL11A, CTCF, CTNNB1, EN2, FOXP2, HOXA1, LRP2, MAPK1, NF1

Column: 12887_2016_586_MOESM3_ESM.xlsx-Sheet1-Unnamed_12
Genes (15): ATRX, ATXN7, BCL11A, CAMTA1, CELF4, CTCF, CTNNB1, EN2, FOXG1, GRIP1, HOXA1, MAPK1, MEF2C, NF1, OPHN1

Column: 12887_2016_586_MOESM3_ESM.xlsx-Sheet1-Unnamed_13
Genes (15): ATXN7, BCL11A, CAMTA1, CTCF, CTNNB1, FOXG1, FOXP2, GRIP1, HCFC1, MEF2C, MET, MRTFB, NRCAM, OPHN1, ROBO1

Column: 12887_2016_586_MOESM3_ESM.xlsx-Sheet1-Unnamed_14
Genes (13): BCL11A, CAMTA1, CTCF, CTNNB1, EN2, FOXP2, HOXA1, MRTFB, MTF1, NF1, OPHN1, ROBO1, ROBO2

Column: 12887_2016_586_MOESM3_ESM.xlsx-Sheet1-Unnamed_15
Genes (16): CAMTA1, CTCF, CTNNB1, EN2, FOXG1, HCFC1, HOXA1, MAPK1, MEF2C, MTF1, NFIA, NRCAM, RELN, ROBO2, SATB2, SCN1A

Column: 12887_2016_586_MOESM3_ESM.xlsx-Sheet1-Unnamed_16
Genes (14): CELF4, CTNNB1, CTNND2, FOXG1, FOXP2, HOXA1, MEF2C, MRTFB, OPHN1, ROBO1, SATB2, SCN1A, SCN2A, SMARCA2

Column: 12887_2016_586_MOESM3_ESM.xlsx-Sheet1-Unnamed_17
Genes (15): CMIP, CTNND2, EN2, EPC2, FOXP2, GRIP1, HCFC1, MEF2C, MRTFB, MTF1, OXTR, ROBO2, SLC6A1, SMARCA2, TBL1XR1

Column: 12887_2016_586_MOESM3_ESM.xlsx-Sheet1-Unnamed_18
Genes (13): CTCF, EN2, EPC2, FOXG1, GRIP1, HOXA1, MTF1, NFIA, RELN, SATB2, SCN1A, TBL1XR1, ZNF462

Column: 12887_2016_586_MOESM3_ESM.xlsx-Sheet1-Unnamed_19
Genes (13): CTNNB1, EPC2, FOXG1, FOXP2, HCFC1, HOXA1, MEF2C, NFIA, ROBO1, SATB2, SCN2A, SMARCA2, ZNF462

Column: 12887_2016_586_MOESM3_ESM.xlsx-Sheet1-Unnamed_20
Genes (14): CTNND2, FOXG1, FOXP2, HCFC1, HOXA1, MEF2C, MRTFB, MTF1, ROBO2, SATB2, SLC6A1, SMARCA2, TBL1XR1, ZNF8

Column: 12887_2016_586_MOESM3_ESM.xlsx-Sheet1-Unnamed_21
Genes (12): CUL3, FOXP2, HOXA1, MEF2C, MRTFB, MTF1, NFIA, SCN1A, TBL1XR1, TOP1, TSC1, ZNF462

Column: 12887_2016_586_MOESM3_ESM.xlsx-Sheet1-Unnamed_22
Genes (10): EN2, GRIP1, MEF2C, MRTFB, MTF1, NFIA, SATB2, SCN2A, TRIM33, ZNF462

Column: 12887_2016_586_MOESM3_ESM.xlsx-Sheet1-Unnamed_23
Genes (9): EPC2, HCFC1, MRTFB, MTF1, NFIA, SATB2, SETDB1, SLC6A1, ZNF462

Column: 12887_2016_586_MOESM3_ESM.xlsx-Sheet1-Unnamed_24
Genes (8): FMR1, HOXA1, MTF1, NFIA, SATB2, SMARCA2, TSC1, ZNF8

Column: 12887_2016_586_MOESM3_ESM.xlsx-Sheet1-Unnamed_25
Genes (6): FOXG1, MAPK1, NFIA, SATB2, SMARCA2, TBL1XR1

Column: 12887_2016_586_MOESM3_ESM.xlsx-Sheet1-Unnamed_26
Genes (9): FOXP2, MEF2C, PTGER3, SATB2, SETDB1, SMARCA2, TBL1XR1, TOP1, ZNF462

Column: 12887_2016_586_MOESM3_ESM.xlsx-Sheet1-Unnamed_27
Genes (8): HCFC1, MRTFB, SETDB1, SMARCA2, TBL1XR1, TRIM33, ZNF462, ZNF8

Column: 12887_2016_586_MOESM3_ESM.xlsx-Sheet1-Unnamed_28
Genes (6): HOXA1, MTF1, SMARCA2, TBL1XR1, ZNF462, ZNF8

Column: 12887_2016_586_MOESM3_ESM.xlsx-Sheet1-Unnamed_29
Genes (5): MEF2C, NFIA, TBL1XR1, TRIM33, ZNF8

Column: 12887_2016_586_MOESM2_ESM.xlsx-Sheet1-Supplementary_Table_2_High_confidence_AutDB_genes_targeted_by_one_or_more_of_the_14_candidate_biomarker_miRNAs
Genes (108): AFF2, AFF4, AGAP1, ARID1B, ATRNL1, ATRX, ATXN7, BCL11A, BIRC6, BRAF, CACNA1B, CADM2, CAMTA1, CDH11, CELF4, CMIP, CNR1, CTCF, CTNNB1, CTNND2, CUL3, DCUN1D1, DIAPH3, EFR3A, EML1, EN2, EPC2, ERBIN, FBXO33, FLT1, FMR1, FOXG1, FOXP2, GABRB3, GDA, GLRA2, GPR85, GRIP1, GRM5, GUCY1A2, HCFC1, HOMER1, HOXA1, IQSEC2, KATNAL2, KMT2A, LRP2, LRRC1, MAPK1, MDGA2, MEF2C, MET, MRTFB, MTF1, NCKAP5, NF1, NFIA, NRCAM, NRXN1, OGT, OPHN1, OXTR, P4HA2, PCDH19, PCDH8, PCDH9, PDE1C, PDE4B, PRKCB, PSD3, PTEN, PTGER3, PTPN11, PTPRB, RAB39B, RAPGEF4, RBMS3, REEP3, RELN, ROBO1, ROBO2, RPS6KA2, RPS6KA3, SATB2, SCN1A, SCN2A, SCN4A, SDC2, SETD5, SETDB1, SH3KBP1, SHANK2, SLC35A3, SLC39A11, SLC6A1, SMARCA2, STK39, TBL1XR1, TLK2, TOP1, TRIM33, TRIP12, TSC1, UBE2H, UBR5, WNK3, ZNF462, ZNF8

Column: 12887_2016_586_MOESM1_ESM.xlsx-Sheet1-Unnamed_1
Genes (15): ACO2, ATP1A2, BCAS3, BCCIP, FJX1, ITGA6, KIF3B, KMT5A, MTSS2, NKAIN3, PKN2, PLAU, PLXNA2, SEPTIN7, VAMP2

Column: 12887_2016_586_MOESM1_ESM.xlsx-Sheet1-Unnamed_2
Genes (773): A1CF, AAGAB, ABAT, ABCA1, ABCB11, ABHD17C, ABL2, ACTR8, ACVR1, ADAM19, ADAMTS1, ADCY6, ADD1, ADGRD1, ADORA2B, AFAP1, AFF4, AGO2, AGRN, AK2, AK4, AKIRIN1, ALCAM, ALDH4A1, ALDH5A1, ALG9, AMOTL1, ANK2, ANK3, ANKIB1, ANKRD27, ANKRD36, ANKRD36B, ANKRD36C, ANKS1A, AP3D1, APAF1, APOOL, APPBP2, AQP11, ARB2A, ARF3, ARHGAP12, ARHGAP19, ARHGEF26, ARHGEF37, ARHGEF6, ARID2, ARL13B, ARL5B, ARMC8, ARNT2, ARSJ, ARX, ASAH1, ASB11, ASPH, ATP11C, ATP6V1A, ATXN1, ATXN3, B3GNT7, B4GALT3, BAG2, BBX, BCL3, BCORL1, BEND4, BEX3, BICC1, BLOC1S5, BMP2K, BNIP3, BRPF3, BRS3, BRSK1, BRSK2, BRWD3, C11orf58, C16orf82, C1orf52, C2CD2, C5orf63, CA1, CAB39, CAB39L, CACNA1A, CACNA2D3, CACNB2, CACNG2, CADM1, CALCRL, CALHM3, CAMTA1, CBFA2T3, CBFB, CCBE1, CCDC149, CCDC71, CCM2, CCN4, CCNC, CCNG1, CCNJ, CCNK, CCNT2, CCNY, CD28, CD2AP, CDC42, CDC42BPB, CDC42EP3, CDH11, CDH5, CDIP1, CDK18, CDR2, CDS1, CELF2, CEMIP, CEP112, CEP128, CEP135, CFAP210, CHMP2B, CIPC, CISD1, CKAP4, CLCN3, CLCN5, CLEC1A, CLIC5, CLOCK, CMKLR1, CNN3, CNOT7, CNTLN, CNTNAP3, COG7, COL27A1, COLGALT2, CPEB3, CPEB4, CPNE8, CPPED1, CREB1, CREBRF, CRTC1, CSDC2, CSF1, CSNK1G1, CSRNP1, CSRP2, CTH, CTU1, CXADR, CYP39A1, CYTH1, DAZAP2, DBF4B, DCC, DCHS2, DCUN1D4, DCX, DEPDC1B, DKK2, DLL4, DNA2, DNAAF6, DNAJC13, DNAJC27, DOT1L, DPY19L4, DTNA, DYNLL2, E2F6, E2F7, EBF3, EDAR, EDEM3, EDNRA, EEPD1, EFNB2, EGFR, EGLN1, EHD3, EHF, EIF5, EIF5A2, ELAVL2, ELFN2, ELL2, EMCN, EML1, EN2, ENDOU, ENPP5, EPB41, EPB41L1, EPB41L4A, ERC2, ERG, ERICH3, ERO1B, EXOC8, EYA1, EYA4, FAM133B, FAM13A, FAM171A1, FAM184A, FAM193B, FAM222A, FAM222B, FAM78A, FASTKD5, FBLN5, FBXO3, FBXO33, FBXW7, FCRL2, FGD6, FGF7, FIGN, FILIP1, FLAD1, FLRT2, FLRT3, FN1, FOSB, FOXA3, FOXN2, FOXO1, FOXO3, FOXP2, FOXP4, FRS3, FRYL, FSIP1, FZD7, GAB1, GABRB3, GALNT3, GALNT7, GATA2, GATA6, GATAD2A, GATC, GCC2, GFOD1, GFPT1, GFPT2, GLRA2, GLTP, GLYATL1, GNG12, GNS, GOLGA6C, GOLM1, GORASP1, GOSR2, GPAM, GPATCH2L, GPD2, GPRIN3, GRAMD1B, GRB2, GRIA3, GRIA4, GRIK3, GRIN2D, GRIN3A, GRK6, GRM1, GRM5, GSE1, GSK3B, GSPT1, GTF2A1, GXYLT1, H2AZ1, H3-3B, HAPLN1, HBEGF, HDHD2, HEATR5A, HEG1, HIC1, HINT3, HIPK2, HIVEP3, HNRNPF, HORMAD2, HOXA1, HOXA5, HOXB8, HOXC6, HSD17B12, HSPD1, HTT, HYOU1, ID2, IFNG, IGLON5, IKZF2, IKZF5, ING5, INPP1, INPP5J, INSM2, INSR, IPMK, IQGAP2, IRF4, IRS1, ISL1, ITGA5, ITGA8, ITGB8, ITSN2, JADE2, KATNA1, KBTBD8, KCNA1, KCNA4, KCNA6, KCNK2, KCTD14, KCTD4, KCTD8, KDM3A, KDM7A, KLF3, KLHL31, KLHL4, KMT2C, KMT5A, KPNA3, KSR1, LARP4, LBH, LBR, LCOR, LDLR, LIFR, LIMK1, LIN28B, LIPT2, LITAF, LMLN, LONP2, LONRF1, LOX, LPAR6, LPCAT1, LRATD2, LRCH3, LRRC8B, LSM12, LYPD3, LYSMD3, MAD2L1BP, MAGEF1, MAGI3, MAN2A1, MAP2K7, MAP3K13, MAP3K4, MAPK14, MAPK8IP3, MARCKS, MARK1, MATN3, MBNL2, MBTD1, MDM4, MDN1, MED12L, MED13, MED14, MEIS2, MEPCE, MEST, MET, MFHAS1, MFSD6, MICAL2, MICAL3, MICU3, MIER2, MIER3, MKNK2, MLPH, MMD, MOCS3, MPP7, MREG, MRPS25, MRS2, MS4A7, MSI2, MYSM1, MYT1, NAA15, NABP1, NAP1L2, NAV2, NCAM1, NCBP3, NCOA1, NCOA5, NCOA7, NDUFC2-KCTD14, NDUFS4, NECAB1, NEDD4, NEK6, NEMP2, NEO1, NEURL1B, NEURL4, NEUROD6, NF1, NFAT5, NFE2L2, NGFR, NHS, NIPAL4, NKAIN1, NKAPD1, NKTR, NLN, NMB, NME9, NOVA1, NPC1, NPEPPS, NPTX2, NR1D2, NR2F2, NR2F6, NR5A2, NRARP, NRBF2, NREP, NRIP1, NRK, NRP2, NRXN1, NSA2, NSD1, NSG1, NUS1, NXF1, NXT2, OAF, ONECUT2, OPA1, OPHN1, ORC5, OTULIN, OTX2, PAIP2, PANK1, PAPPA, PAPSS2, PAQR9, PARD6B, PAX9, PCDHB12, PCNX1, PDE1A, PDE3B, PDE7B, PDE8B, PDGFRA, PDHX, PDIA5, PDK1, PDK4, PDPK1, PDS5B, PEAK1, PEBP4, PELI2, PF4V1, PFKM, PGM2L1, PHB1, PHLPP2, PIKFYVE, PIP5K1B, PKIA, PLAG1, PLAGL2, PLCH1, PLCL2, PLEKHA6, PLEKHH1, PLEKHM3, PLK2, PLPP3, PLPPR1, PLPPR5, PLXND1, PNISR, PNKD, PNPLA7, POGLUT1, POU3F2, PPARA, PPARG, PPIF, PPP1CC, PPP1R16B, PPP1R27, PPP1R3B, PRICKLE2, PRKCB, PRKX, PRMT8, PROX2, PRR16, PSPC1, PTAR1, PTGDR, PTGER2, PTGER3, PTGER4, PTGFRN, PTPN9, PURA, RAB11FIP1, RAB3IP, RAD1, RAD9B, RALGAPA2, RAP1B, RAPGEF2, RARA, RASA2, RBPMS2, RCAN2, RELN, REPS1, RESF1, RET, RETREG3, RGL2, RGPD4, RGPD5, RGPD6, RGPD8, RGS1, RGS8, RHOT1, RIPOR2, RMND5A, RND3, RNF139, RNF141, RNF144A, RNF182, RNGTT, RO60, ROR1, RPGRIP1L, RPS6KA5, RPS6KB1, RREB1, RSAD2, RSBN1L, RTL5, RYBP, SAMD15, SATB2, SBF2, SCAF11, SCAMP1, SEC22A, SEC24A, SEC62, SELE, SELENON, SEMA6A, SEMA6D, SEMA7A, SERF1B, SERPIND1, SETD5, SFRP1, SFXN2, SGIP1, SGMS1, SGPP1, SGTB, SH3RF1, SHC4, SHE, SIK1, SIX1, SKA3, SLC13A3, SLC18B1, SLC1A7, SLC22A23, SLC24A1, SLC24A4, SLC25A16, SLC26A2, SLC35F1, SLC35F3, SLC36A4, SLC39A11, SLC44A5, SLC46A3, SLC4A8, SLC6A1, SLC6A6, SLC7A11, SLC8A1, SLC9A4, SLCO5A1, SLFN11, SLFN5, SLIT2, SLITRK1, SLU7, SMAD4, SMAD9, SMCR8, SNAP25, SNRNP27, SNX12, SNX18, SOCS6, SORL1, SOS1, SOWAHA, SPATA16, SPATA7, SPIDR, SPOUT1, SPRY2, SPTLC2, SREK1, SRGAP2, SRPK2, SRSF1, SS18L1, SSH1, ST14, ST6GALNAC3, STAB2, STAC, STAG1, STARD7, STBD1, STEAP2, STK32B, STK39, STX16, STXBP6, STYK1, SUCO, SUSD5, SYNPO2, SZRD1, TAB3, TAOK1, TAPT1, TCEANC2, TCIM, TENT5D, TERB2, TET1, TGFBR1, TGFBR3, THRB, TICRR, TLK2, TLNRD1, TLR8, TMA7, TMBIM6, TMCC1, TMCC3, TMED5, TMEM11, TMEM167A, TMEM41B, TMEM9B, TMOD2, TMPRSS7, TMTC2, TMTC4, TMUB1, TMX1, TNPO1, TNRC18, TPR, TRAPPC8, TRIL, TRIM21, TRIM23, TRIM5, TRPA1, TRPV3, TSC1, TSPYL1, TTC39A, TXLNG, TXN2, UBE2D1, UBE2F, UBE2V1, UBE2W, UBR5, UFL1, UGT8, UNC13C, UNC5D, UNKL, USP25, USP42, USP46, USP49, USP51, UTP23, VANGL1, VAV3, VEGFC, VIP, VPS13A, VPS26B, WBP1L, WDCP, WDR35, WEE1, WIPF2, WIPF3, WNT16, WSB1, YAE1, YWHAB, YWHAQ, ZBTB25, ZBTB34, ZBTB41, ZBTB42, ZC3H12D, ZCCHC24, ZDHHC11B, ZDHHC17, ZFHX3, ZFHX4, ZFP36L1, ZFP36L2, ZHX1, ZKSCAN2, ZMAT3, ZMYM4, ZNF148, ZNF268, ZNF462, ZNF493, ZNF699, ZNF746, ZNF8, ZNF81, ZNF84, ZNG1B, ZSCAN26

Column: 12887_2016_586_MOESM1_ESM.xlsx-Sheet1-Unnamed_3
Genes (1162): AASDHPPT, ABCB1, ABCC9, ABCD2, ABHD17B, ACADM, ACBD5, ACER3, ACSL4, ACSL6, ACVR1C, ADAM22, ADAMTS17, ADAMTS6, ADAMTS8, ADGRF5, ADGRG2, ADGRL2, ADO, AEBP2, AFF2, AFF4, AGFG1, AHI1, AIDA, AKAP1, AKAP8, ALDH1L2, ALDH6A1, AMBRA1, AMER2, AMPD3, ANGPT1, ANK3, ANKEF1, ANKRD12, ANKRD13C, ANKRD29, ANKRD44, ANO2, ANO3, ANOS1, ANTXR2, AP2B1, AP3S1, AP4E1, APBB2, APLP2, APOBEC3H, APOOL, APPL1, AQP9, ARFGEF2, ARFGEF3, ARHGAP28, ARHGAP42, ARHGEF4, ARHGEF9, ARID1B, ARID4B, ARK2C, ARL13B, ARL14EP, ARL15, ARL5A, ARMC1, ARPC5, ARRDC3, ASCC3, ASXL3, ATE1, ATF6, ATG2B, ATP1A2, ATP1B4, ATP2A2, ATP5MC3, ATP6V1A, ATP6V1B2, ATP6V1G1, ATRNL1, ATXN3, B3GALNT1, B3GNT5, B4GALT6, BAG1, BAG5, BAIAP2L1, BBS4, BCAR3, BCOR, BDH2, BEND6, BEND7, BICC1, BID, BLOC1S5, BMP2K, BMP7, BNIP2, BOLA1, BPTF, BRCC3, BROX, BRWD1, BTF3L4, C14orf119, C1GALT1, C5orf15, C7orf25, C8orf44-SGK3, CAAP1, CAB39, CACNA2D1, CACNB4, CACNG2, CACUL1, CADM4, CAMK4, CAND1, CAPZA2, CARD6, CAVIN2, CBFA2T3, CBR1, CBX3, CCDC169-SOHLH2, CCDC17, CCDC68, CCDC71L, CCDC85A, CCDC88A, CCL11, CCNC, CCNDBP1, CCNG1, CCNG2, CCNJ, CCPG1, CCT4, CCT6A, CD2, CD36, CDC14A, CDC27, CDC37L1, CDCP1, CDK13, CDK14, CDK17, CDKL2, CDS1, CEBPG, CELF4, CEP43, CEP44, CERKL, CERS6, CES2, CFL2, CHD9, CHL1, CHM, CHMP5, CHPF2, CHRNA5, CILK1, CIMAP3, CIP2A, CLCN3, CLCN5, CLDN12, CLDN14, CLDND1, CLIC2, CLIC6, CLINT1, CLVS2, CMAS, CMTR2, CNMD, CNOT2, CNST, CNTN1, CNTN3, CNTN4, CNTN5, CNTRL, COL4A1, COL5A2, COL8A1, COMMD8, COPS5, COX7A2L, CPAP, CPEB3, CPEB4, CPED1, CPNE3, CRB1, CREBRF, CREBZF, CREG1, CREG2, CRIM1, CRIPT, CRISPLD1, CRISPLD2, CRY1, CS, CSMD3, CSTF2T, CTDSPL2, CTHRC1, CTNNA3, CUL1, CUL2, CUL3, CXCL3, CYBRD1, CYFIP2, CYLD, CYP39A1, CYP7A1, CYP7B1, CYRIA, CYRIB, CYSLTR1, DAPP1, DCAF1, DCAF17, DCAF7, DCDC2, DCUN1D1, DDX1, DERA, DGKB, DGLUCY, DHRSX, DHTKD1, DHX33, DIAPH1, DIAPH2, DIAPH3, DIP2B, DKK1, DKK2, DLEC1, DLG5, DLK2, DLX2, DMAC2L, DNAJA4, DNAJB14, DNAJB4, DNAJB7, DNAJC16, DNAJC3, DOK6, DORIP1, DPY19L1, DPYD, DSCAML1, DTD1, DUSP22, DYRK1A, EAF1, EARS2, ECM2, EDEM3, EDIL3, EDNRA, EGF, EGR3, EHD4, EIF1AX, EIF2A, EIF4B, EIF4E3, EIF5A2, ELAVL2, ELF1, ELK3, ELK4, ELMO1, ELMOD2, ELOVL4, ELOVL6, ELP4, EMB, EML4, ENDOD1, ENPP4, ENTPD7, ENY2, EPC2, EPHA3, EPHA7, ERAP1, ERBB4, ERC2, ERMN, ERO1B, ETF1, ETFRF1, ETV1, ETV3, EVA1A, EYA4, F2R, FAF2, FAM117B, FAM131B, FAM151B, FAM171A1, FAM3C, FAM8A1, FAM91A1, FAT2, FAT3, FBXO4, FCRL2, FEM1B, FEM1C, FEZF1, FGA, FGD6, FGF12, FGF18, FGF9, FGL2, FHL1, FHL5, FIP1L1, FKBP5, FLRT2, FLRT3, FMN2, FMR1, FNDC3A, FNIP1, FOS, FPGT, FRK, FRMD4A, FRMD5, FRS2, FUBP1, FUT9, FZD3, FZD5, GABPA, GABRB2, GALNT1, GALNT4, GAN, GASK1B, GBP5, GCC2, GCFC2, GGACT, GIGYF1, GLIS3, GLOD5, GLUD1, GLYATL2, GLYATL3, GNA13, GNAL, GOLGA1, GOLGA2, GON7, GOSR1, GPAM, GPATCH2L, GPC5, GPN3, GPR137C, GPR155, GPR171, GPR18, GPR21, GPR85, GPRIN3, GRIK2, GRIN2A, GRIN3A, GSDME, GSPT1, GUCY1A1, GUCY1A2, GULP1, GXYLT1, GZF1, HAPLN1, HAS2, HAUS1, HAUS6, HCFC2, HCRTR2, HDGFL2, HDX, HECA, HECW2, HELQ, HELZ, HHIP, HIVEP1, HLCS, HLTF, HMGB3, HNF4G, HNRNPA3, HNRNPUL2, HOMER1, HOOK1, HOOK3, HOXA13, HOXD13, HSD17B12, HSPA1B, HTR2C, HYCC1, HYCC2, HYPK, ID2, IFT81, IGF1, IGF1R, IGF2, IGSF3, IL16, IL17RD, IL19, IL6ST, ILDR2, ILK, IMMT, INPP4A, INSIG1, INSM2, INTS14, IPCEF1, IPPK, IQGAP2, IREB2, IRF6, IRS1, ISCA1, ITGA2, ITGA4, ITGAV, ITGB8, ITGBL1, JAG1, JCAD, JMY, JOSD1, KALRN, KATNBL1, KCNA2, KCND2, KCNE3, KCNH7, KCNQ3, KCNQ5, KCNT2, KCTD5, KCTD9, KDM5D, KDM7A, KDSR, KGD4, KHDRBS1, KHDRBS3, KIF13A, KIF5B, KITLG, KLHL13, KLHL24, KLHL28, KLHL9, KLK6, KPNA4, L2HGDH, LARP4B, LHFPL2, LHFPL3, LIFR, LILRA2, LIN28A, LINGO1, LMBR1, LMO4, LMO7, LMOD2, LPGAT1, LRAT, LRIG3, LRP12, LRP1B, LRP2, LRRC2, LRRC31, LRRC34, LRRC4, LRRC8C, LRRK2, LRRTM3, LSAMP, LSM11, LSM12, LTN1, LVRN, LYG2, LYPLA1, LYPLAL1, MAGEA1, MAGEC1, MAGI1, MAGI3, MAL2, MALT1, MANEA, MAP2K1, MAP3K2, MAP3K20, MAP3K9, MAPK6, MASTL, MAT2B, MB21D2, MBL2, MBLAC2, MBNL1, MBNL3, MBTPS2, MCAM, MCTP1, MCTP2, MCUR1, MED13, MED14, MEF2C, MEGF9, MEI4, MEX3A, MGAT4C, MIB1, MICAL2, MICU3, MIDN, MINDY2, MIS18BP1, MKX, MLLT3, MME, MMP13, MMP16, MMP8, MMRN1, MOB1B, MOB4, MOSPD2, MPC1, MPDZ, MPHOSPH9, MPP7, MRE11, MRM2, MRPL39, MRTFB, MS4A6A, MSH4, MSI2, MSL2, MTDH, MTERF4, MTF2, MTMR1, MTMR7, MTO1, MTOR, MTRF1L, MUC17, MXI1, MXRA5, MYCBP, MYCN, MYLK3, MYO6, MYO9A, MYRIP, N4BP2, NAA35, NAALAD2, NAALADL2, NAP1L1, NAPB, NAPG, NARS2, NBEAL1, NCBP2, NCEH1, NCK1, NCKAP1, NCKAP1L, NCKAP5, NCOA2, NCOA5, NCOA7, NDST3, NDUFA1, NDUFA9, NEB, NECAB1, NECAP1, NECTIN3, NEDD4L, NEK1, NEK7, NEMP2, NEUROG1, NFIA, NFIB, NGLY1, NKAIN3, NLRC3, NPAS3, NPHS1, NPPC, NPR3, NPY2R, NR2F2, NR3C1, NRAS, NRCAM, NRG4, NRIP1, NRK, NRXN1, NSD1, NSD2, NSFL1C, NUB1, OGN, OLFM3, OPN3, OPRK1, ORC4, ORC5, OSBPL8, OSGIN2, OTUD4, OTUD6B, OXTR, PA2G4, PABIR1, PABPC4L, PAK2, PALM2AKAP2, PALS1, PANK3, PAPPA, PARN, PARP11, PARP16, PARVA, PATJ, PAWR, PAX8, PBOV1, PBRM1, PCDH11X, PCDH11Y, PCDH17, PCDH7, PCDHA1, PCDHA11, PCDHA12, PCDHA13, PCDHA2, PCDHA3, PCDHA4, PCDHA5, PCDHA6, PCDHA7, PCDHA9, PCDHAC1, PCDHAC2, PCDHB9, PCGF5, PCM1, PCMT1, PCMTD1, PCMTD2, PCSK2, PCSK5, PDE1A, PDE3B, PDE5A, PDGFD, PDHB, PDIK1L, PDP1, PDP2, PDPK1, PDS5B, PDYN, PER3, PGAP1, PGCKA1, PGM2L1, PHACTR2, PHIP, PHLPP2, PHTF2, PHYHIPL, PI15, PIEZO2, PIGA, PIGF, PIGV, PIK3CB, PIK3CG, PIKFYVE, PISD, PKLR, PKN2, PLAG1, PLCB1, PLCB4, PLCL1, PLCXD3, PLEKHA7, PLEKHM3, PLOD2, PLPBP, PLPPR1, PLPPR4, PLPPR5, PMEPA1, PNPT1, POC1B, POLR3F, POT1, PPARGC1A, PPAT, PPIL1, PPM1H, PPM1K, PPP2R5C, PPP3CA, PRDM4, PRDM6, PRKAA2, PRKCI, PRKG1, PRLR, PROC, PRR14L, PRRX1, PRUNE2, PSEN1, PTAR1, PTEN, PTPN1, PTPN11, PTPN13, PTPN14, PTPRC, PTPRG, PTPRN2, PTPRT, PUM2, QSER1, RAB11FIP2, RAB1A, RAB33B, RAB39B, RAD23B, RAP1B, RAP2A, RAPGEF1, RAPGEF4, RAPH1, RASGEF1A, RASGEF1B, RASSF6, RBL2, RBM11, RBM46, RBMS2, RBMS3, RC3H1, REST, RFTN2, RFWD3, RFX7, RGSL1, RIC1, RIC3, RIMKLB, RIOX2, RLIM, RMDN2, RMND5A, RND1, RNF112, RNF138, RNF144A, RNF182, RNF2, RNFT1, RNLS, ROCK2, RORA, RP2, RPGRIP1L, RPRD1B, RPS6KA1, RPS6KA3, RPS6KA6, RPS6KB1, RSPH3, RTN3, RUNX1, RUNX1T1, RYR2, SAMD8, SATB1, SBSPON, SCAF11, SCD5, SCOC, SCYL2, SDC2, SDHD, SDR42E1, SECISBP2L, SEMA3A, SEMA3C, SEMA3D, SEMA4A, SEMA5A, SEMA7A, SENP6, SEPHS2, SERPINB8, SERPINE2, SFMBT2, SFXN1, SGIP1, SGK3, SGMS1, SGMS2, SGTB, SH2D4A, SH3KBP1, SHOX2, SIGLEC11, SIM1, SIRT7, SIX4, SKIL, SLC12A1, SLC13A1, SLC13A3, SLC14A1, SLC16A1, SLC16A12, SLC16A7, SLC17A6, SLC17A8, SLC19A2, SLC25A13, SLC25A24, SLC25A36, SLC26A7, SLC2A12, SLC2A13, SLC35E3, SLC35F5, SLC35G2, SLC36A4, SLC38A6, SLC3A1, SLC49A4, SLC4A4, SLC4A7, SLC5A12, SLC5A3, SLC5A7, SLC60A1, SLC6A6, SLC7A2, SLC9A2, SLC9C1, SLCO3A1, SLF1, SLFN5, SLITRK2, SLITRK6, SMAD5, SMAD9, SMARCA5, SMARCE1, SNTB2, SNX13, SNX25, SNX7, SOBP, SOCS6, SOS1, SP4, SPARC, SPATA13, SPATA18, SPOP, SPPL3, SPRED1, SPTBN1, SPTSSA, SREK1, SREK1IP1, SRPK2, SRSF12, SSB, SSBP2, SSH2, SST, ST18, ST3GAL6, ST6GALNAC3, ST6GALNAC5, ST8SIA1, STAG1, STAM, STARD3, STC1, STEAP2, STK17A, STK26, STK38L, STON2, STPG2, STRBP, STXBP5, STXBP5L, SUCLA2, SUZ12, SVIP, SYBU, SYNC, SYNPO2, SYNPR, SYT14, SYT4, SYTL5, TAB3, TAF2, TAFA5, TAGAP, TANC1, TAOK1, TAOK3, TBC1D3F, TBC1D8B, TBC1D9, TBCK, TBL1XR1, TBXAS1, TCAF1, TCEAL1, TCERG1, TEAD1, TENM1, TENT5C, TENT5D, TEPSIN, TFB2M, TFRC, THAP9, THBS2, THRAP3, THRB, THSD4, THSD7A, TIAM1, TICAM2, TIGAR, TIPE2, TJP1, TLCD4, TLCD5, TLR5, TM2D3, TM9SF3, TMED4, TMED8, TMEFF2, TMEM156, TMEM161B, TMEM167A, TMEM168, TMEM178B, TMEM181, TMEM196, TMEM237, TMEM33, TMEM47, TMEM74, TMEM87A, TMPRSS15, TMTC1, TMTC4, TMX4, TNFRSF19, TNFSF11, TNFSF13B, TNFSF15, TNFSF4, TOE1, TOX3, TP63, TPD52, TPGS2, TPH2, TRA2B, TRAF5, TRAF6, TRAK2, TRPC6, TRPM1, TSC22D1, TSHZ2, TSHZ3, TSLIG3A, TSPAN12, TTBK2, TTC13, TUBA1A, TUBAL3, TUSC3, TXLNG, TYW3, U2SURP, UBA3, UBASH3B, UBE2G2, UBE2Q1, UBE2W, UBE4A, UBL3, UFL1, UFM1, UGGT1, ULBP1, UNC5D, UQCC4, USP1, USP25, USP29, USP31, USP34, USP44, UTS2, UTY, VAMP4, VAPA, VAPB, VASH2, VCAN, VCPIP1, VDAC2, VGLL3, VMA21, VPS4B, VRK1, VSIG1, VTA1, VWA5A, WASHC2A, WDR17, WDR26, WDR35, WDR6, WDR7, WDR72, WDR89, WNK3, WNT3, WNT5A, WRNIP1, WWP1, WWTR1, XIRP2, XPO7, XPR1, XYLB, YIPF6, YTHDF3, ZBTB1, ZBTB11, ZBTB18, ZBTB21, ZBTB33, ZBTB38, ZC3H12C, ZC3H14, ZC3H6, ZCCHC2, ZCCHC24, ZDBF2, ZDHHC17, ZDHHC21, ZEB1, ZFAND3, ZFAND5, ZFHX4, ZFP28, ZFP36L1, ZFP36L2, ZFP42, ZFP69, ZFY, ZHX1, ZIC3, ZMYM4, ZNF165, ZNF197, ZNF23, ZNF24, ZNF25, ZNF277, ZNF28, ZNF317, ZNF32, ZNF322, ZNF365, ZNF397, ZNF432, ZNF449, ZNF48, ZNF492, ZNF518B, ZNF564, ZNF568, ZNF585A, ZNF654, ZNF681, ZNF682, ZNF691, ZNF711, ZNF718, ZNF786, ZNF793, ZNF8, ZNF85, ZNHIT6, ZNRF2, ZSCAN23

Column: 12887_2016_586_MOESM1_ESM.xlsx-Sheet1-Unnamed_4
Genes (290): ABHD4, ABL2, ACOD1, ADD1, ADIPOQ, ALDH1L2, ALDH3B2, AMOTL1, ANO1, ANP32E, ARL1, ASCL2, ASTN1, ATCAY, ATP1B2, ATP6V1F, BCL6, BICC1, BLCAP, BTN3A2, C1QTNF1, CABP7, CAPZB, CBLN4, CBX6, CCDC85C, CCNF, CCSER2, CDCP2, CHCHD1, CHKB, CIBAR2, CPD, CTCF, CTNS, CYP26B1, CYTH3, DAB1, DDN, DHX33, DLGAP2, DNAJB2, DNM1, DOK6, DUSP3, DVL3, E2F1, EARS2, EBI3, EDC3, EDDM3B, EFCAB14, EFR3B, EFS, EIF4E1B, ELAVL2, ELL3, ENTPD1, ENTPD7, EPC2, ESRP2, ESYT1, ETV7, EXTL1, FCGRT, FNBP1, FNDC3A, FNDC4, FUT4, FYRD1, GDI2, GDNF, GM2A, GNAL, GNAO1, GNG3, GPI, GPR155, GPR17, GPX6, GRIA1, GRIA3, GRIP2, GRK5, GSTT1, GTPBP1, H2AX, HBS1L, HDAC1, HDDC2, HIC2, HIF1AN, HOXB6, HRH1, HTT, HYOU1, IFNL4, IGHMBP2, IL5RA, INSR, ISCA2, KATNB1, KCNA6, KCNH6, KCNJ4, KCNS1, KGD4, KIAA1191, KIAA1328, KIF3C, KLF6, KLF7, KLHDC3, KPNA3, KRTAP17-1, LAPTM4B, LCOR, LILRB2, LINGO4, LIPG, LMX1B, LRCH1, LRCH2, LRRC1, LRTOMT, M1AP, MAGI3, MANBAL, MARK4, MAZ, MED29, METTL15, MEX3A, MFHAS1, MIP, MLX, MRPL22, MS4A4A, MUL1, NCKIPSD, NEMP1, NFASC, NPY1R, NR1D1, NR4A3, NSG2, NSUN5, NXF1, OBSCN, OGT, OPCML, OPN1MW, ORMDL3, OSBP, OSBPL2, OSBPL5, OSGIN2, PADI2, PCDHB6, PDE4D, PDPK1, PDSS2, PHF23, PHKG2, PIGS, PIP4K2B, PLEKHO2, PLIN3, PLXNA4, PNPLA1, POLR3D, POPDC2, POU3F1, PPP1R12B, PPP1R7, PPP3R1, PPP6C, PRIMA1, PRMT3, PRR13, PTP4A1, PYROXD1, QSOX1, RAB11A, RAB39B, RAB8A, RAD9A, RASGRF2, RAVER1, RHBDF1, RLIM, RNF125, RNF169, RNF183, RNF24, RPL32, RPP25L, RRAS, RTP1, SART1, SATB1, SAXO2, SCN2B, SCN4A, SECISBP2, SELENOF, SETD7, SETX, SFMBT1, SGMS2, SH3GLB1, SHISAL1, SLC19A2, SLC22A25, SLC25A42, SLC26A9, SLC39A11, SLC52A3, SMARCD1, SMPD3, SPOCK1, SPRED2, SPRING1, SSBP2, SSC4D, SSUH2, STING1, STKLD1, STRADB, SUSD2, SYK, SYNGR2, SYT14, TACC1, TBC1D24, TENT4B, TIAM1, TIGAR, TLL1, TLN2, TLX2, TM2D1, TMCC2, TMEM185A, TMEM63C, TMPRSS4, TNIP1, TNPO1, TOP1, TPCN1, TPO, TRABD2B, TRAF3, TRIOBP, TRPM6, TRPS1, TSHZ1, TSKU, TSSK1B, TTBK1, TTC22, TTC9C, TWF1, TXNDC5, UBE2I, UBE2Q1, UBFD1, UBQLN1, UCK2, UPRT, VEGFA, VPS9D1, VRK2, WDR25, WDR5, YBX2, YY1, ZBED2, ZBED4, ZBTB24, ZBTB34, ZCCHC2, ZER1, ZHX3, ZNF175, ZNF398, ZNF599, ZNF71, ZNF814, ZSCAN25
